Paper: PMC6284414
Gene lists read by software from the paper's tables and supplementary files (Rummagene). Names were converted to human gene symbols, whatever the organism studied; row order is not kept.

Column: mmc1.docx-3-Gene
Caption: Supplementary material
Genes (37): FMN2, UST, SPHKAP, SNX25, GDNF, ATXN1, CNTN4, UBAP2L, PSMB9, FARS2, TBL1XR1, SCHIP1, MMEL1, IL1R1, IMMP2L, SPATS2L, SNAP91, C1orf52, SCN1A, MAST4, DDX39B, CDHR3, TAP2, LRRC72, TTBK1, EYS, NCAPH, KIF21B, MAGI2, NFASC, CTNNA2, SNRNP200, ERC2, TAAR5, ATP2B2, DNM3, SMYD3

Column: mmc1.docx-3-Gene_1
Caption: Supplementary material
Genes (34): RBFOX1, GABBR2, MSR1, DCC, DYNC2I1, PPP1R16B, OPCML, ANKRD11, PCDH15, LACC1, CCDC122, PTPRD, SRRM4, CSMD1, COX10, PDGFD, CNTNAP2, ENOX1, LHFPL6, LUZP2, LHPP, LRFN5, TNPO3, SGCZ, STXBP4, PTPRA, LIPC, ZFYVE21, PC, DGKH, PSD3, BICD1, NALCN, ZNRF3
